Gene lists read by software from the paper's tables and supplementary files (Rummagene). Names were converted to human gene symbols, whatever the organism studied; row order is not kept.

Genes (1842): AP1S1 MAPK3 RNF40 ZBTB12 SLC36A1 DZIP3 CANX ZBTB39 OTUD3 ARSA KCTD13 USP9X ARIH1 TP53INP2 EVA1A ZFYVE1 ARK2C C2 PRCP SCEL PHF20 USP15 UBE2A PPP1R11 KLHL20 ATXN3 SORT1 BTBD18 LMBRD1 SOCS4 SLC38A9 ABCC10 FAN1 RAB11A UBR4 NAF1 RAF1 SLC31A1 PEA15 BNIP3L RAMP2 UBA52 RNF212 ABTB3 RNF123 PSMG2 ZMYND11 RBCK1 ABRAXAS2 HSP90AB1 KCNA2 PRKAB1 TLR9 COA7 NFXL1 RFWD3 PIP4P1 PIK3C3 TRIM72 FBXW9 MSL2 RACK1 ZMIZ1 FBXL7 WRNIP1 SLC66A1 KCNA10 TRIM32 SPSB1 LTN1 KLHL10 GNS CTSK IFITM3 NLRC4 USP54 ZBTB40 BRAP CAND2 TCAF2 RNF44 DNAJC5 ZBTB7C CUL3 USP35 ATP6V0D2 KCNC3 HUWE1 HSPA5 VMA21 DTX1 FBXO32 PF4 MUL1 TRIM24 RPTOR UBA5 ASB14 DTL TPCN1 RNF126 LONRF3 PHF13 AP5Z1 KLHL26 KIF2A SLC15A4 IRGM CAMK2D UNC93B1 AP3B2 PSMB11 RDH14 FBXO11 TRIM14 PSME3 PSMG4 RMC1 P4HB RSPRY1 SLC29A3 ANKFY1 AP4E1 DCAF12 NPLOC4 KLHL38 RNF182 CDC26 GGH ZFYVE19 PIAS1 GRN CD1E KLHL32 MYL11 MAPK9 ZC3HC1 UBE2D4 RNF19A UBL4A PELI1 MAP1LC3C ASB7 GGA2 TRAF7 PHF12 ADRB2 FKBP1B EIF3H KCTD21 RB1 PPT2 HYAL2 DAPK1 FOXO1 MARCHF10 MARK2 RNF166 SKP2 AP4B1 EIF5A TRIM46 BTBD6 NPC2 MARK4 FBXO34 BTD RNF223 FBXO4 PHF6 SH3GLB1 GALNS MFSD12 USP50 REV1 ACP2 ARSD KCNG3 HEXB MYNN AP3M2 TRIM10 MINDY3 SFTPB TRAF2 TMBIM1 DIRAS3 COMMD5 STK36 MED8 MMD NLRC5 RAC3 HERPUD2 GTF2H2 CLN5 RNF145 WDR48 USP33 ATG16L1 USP24 COL6A1 MDM4 TP63 SLC30A2 COPS5 FBXL8 ZBTB38 ERN1 HPS1 SIRT1 TRAF4 ANAPC13 MARK1 FBXO8 FBXL16 RNF133 TSC1 ZNF598 NEMF CTSC TRIM6-TRIM34 KMT2B POLI FBXO48 TRIM21 COMMD10 CDKN2A ISL1 TRAF6 RNF2 SH3RF2 KLHL30 TRIM43 TP73 HLA-DMB RNF224 TUSC1 RGS19 ITCH GAA VMA22 RCBTB1 BACH2 RFFL KLHL5 CTSG IL4I1 SLC12A4 ZBTB45 NEDD4L TMEM63A ELANE RNFT1 TRIML2 BAG6 BRCA1 ZNF547 MANF PLA2G15 PSMD7 STS LAPTM5 BIRC5 TNIP1 FYCO1 TRIM64C TRIM33 EEF2 PSMA8 IVNS1ABP NPC1 TRIM42 TRIM40 CISH FBXL3 PRICKLE2 SHPRH FBXL13 ARL8A PSMG1 KCNV1 CYB561A3 ILRUN PSMB7 ALDOB TM9SF1 FEM1B GPR137B ZBTB25 TLR3 STAM PSMA7 ASB16 USP12 UEVLD TRAF3 PHF19 HLA-DQA1 CLTC ERCC8 IFI30 AUP1 PRKCQ HERC2 USP30 USP46 VEGFA TULP4 NAGA TNIP2 FBXO17 KLHL6 VPS8 TRIM73 DCUN1D5 GAPDH SLC11A2 MINDY4 CRBN CTSS RNF180 LRRC41 ATP5F1B WDR24 SLC37A3 GGA3 PHRF1 CAMK2A NOS1 KCTD2 FAM20C TRIM22 NEURL4 ZBTB10 FAS ZFAND4 UBLCP1 ATG4B OTUD5 NOSIP PLBD1 FBXO21 GABARAPL1 COMMD3 GLMP USP11 PLAA SOCS6 BID STX17 NSMCE2 TNIP3 ATG4D SMPD1 UBE2D1 ZBTB26 CTSE CHID1 FBXL2 ZBTB9 STK11IP OSTM1 ASB2 PSMC4 KLHL1 USP17L18 CFLAR WDSUB1 RNF20 AKT3 DNASE1 MMP13 GC COP1 USP3 PLOD1 UBXN2B ENC1 LAMP2 CLU RNF141 USP44 STX7 WWP2 KDM5B ABTB1 CD46 ANAPC2 DLC1 PEX2 RAG1 GAN COMMD2 HERC6 STAM2 EIF3F DTX3 SCAF11 PSMB4 UBA1 DNASE2B MARCHF7 DPF3 RMND5B USP28 ABCA3 GPLD1 IRF2BP1 ZBTB7B KCNG4 PARP1 ZBTB1 TMEM97 TRPC4AP STUB1 PHF11 RHOBTB2 LNX1 KCTD19 TRIM50 TMEM74 RNF157 ANKIB1 RAD18 TMUB1 BAHD1 USP45 CCL2 GZF1 TRIM2 ATP6V1F RCBTB2 PAN2 TLR7 UBE2O TRIM67 ZBTB49 TRIML1 PRTN3 PELI3 PHF21A UBE2L6 LNPEP ANKRD13A ARRB1 HERC4 VCP ZRANB1 BIN1 UBE2G2 USP17L15 NDFIP2 TRIM49 NFKB1 SMPD4 RB1CC1 SLC48A1 NRG2 NEU4 HECTD1 RHOBTB3 CTSH KLHL4 RNF43 DAPK2 AP4M1 UBE2J2 PSMD13 TRIM71 TRIM62 PCYOX1 PSMC3IP ASAH1 MKRN1 MTMR14 BAK1 TAB2 FAM9B UBR1 BTBD7 STAMBPL1 RNF138 PELI2 ATP6V0A2 HLA-DQA2 MYO7A TRIM3 FBXO46 HYAL3 BTBD16 ULK2 MINDY2 ZBTB46 KCTD20 GDAP2 VPS11 KLHL13 CST3 PPIL2 TRIM39 PHF14 WSB1 PSMD4 MID2 BRSK1 HGSNAT RNF217 FBXO40 NACC1 ATG10 MAP1LC3A RUBCNL USP36 ZBED1 VPS33B DTX4 NSMCE1 ZBTB2 HR SIAH2 PSMC1 SPSB3 DCAF1 PSMD1 ARMC8 TMEM9 LAMTOR3 PSMC6 TRAIP CRY1 NPRL2 TRAF3IP2 ENTPD4 ZNRF1 SPNS1 CAND1 UBE3C RNF5 FBXL19 SPPL2A WDFY3 AP1G2 FBH1 LMTK3 NKX2-3 HEXA LRR1 DCUN1D2 OTUD1 AREL1 USP17L5 MANBA FBXW5 KCTD1 COMMD7 ANAPC7 RNF17 SMPDL3A ANKUB1 KCTD9 CXCR4 ADA ATG3 NHLRC1 UBE2G1 TRIM39-RPP21 FBXO43 VPS4B GRID1 ATF4 FBXO16 MYCBP2 CCNB1IP1 TMUB2 LRSAM1 MYC PCSK9 EEF2K BTBD10 TRIM31 FBXO39 HSPB8 SCARB1 RFPL2 VAMP7 RNF181 UBE3B MTF2 PRKCD PLD3 CTSA PGAP6 PSMB1 RNF207 CHIT1 CTSB PHF20L1 BTBD1 PIAS4 USP53 PSMD12 KLHL31 TRIM4 ASB18 FNIP1 SMURF1 RNF6 CUL9 CBL USP21 ZFYVE26 CLCN6 TRIM29 MARCHF3 JADE3 BIRC7 NDUFA3 WIPI1 UBTD1 PTEN NFX1 ASB15 COPS6 RNF208 OIT3 PEX3 NAGPA KCTD10 USP6 HIF1A ATP6V0D1 VAMP4 UBAC1 NPPA ARL8B SAE1 SIRT2 USP8 KDM7A SF3B3 FBXO30 ENPEP GPC3 UBA7 EPS15 BTBD8 MARCHF2 PARP11 POLK SOCS2 ASB5 MEX3D HECTD2 RNF112 KLHL29 RAC1 ANKRD13B MCOLN2 COMMD4 IKBKB KAT6A RANBP2 KCNA1 TNFAIP1 PATZ1 RNF150 ENPP1 USP51 PRICKLE3 UBE2N ZBTB41 FTH1 ZBTB21 TFE3 MNAT1 NSD2 KCTD5 WDR11 FKBP1C TRIM5 FAU MARCHF4 TRIM74 NUAK1 DCAF13 WDR45B UCHL1 USP47 PTGDS MARK3 NFE2L2 FBXL15 OBI1 KLHL15 AHNAK BIRC2 RLIM MINDY4B POLH DCAF15 SNAPIN DCLK1 BRSK2 GNB1 CUL7 NEURL1 PIP4P2 PEDS1 UBE2Z LAMTOR1 TRIM48 RNF169 RAMP3 CX3CL1 PRSS16 RNF187 CHD5 MYH1 CPQ TRIM16 SH3RF1 CGRRF1 TAB3 FBXL12 TMEM106B USP20 PON2 SLC15A3 PSMG3 FGB UBR2 RAB33B ASB12 LAMTOR4 RNF113A JOSD2 ANPEP CUBN CAMK1D RUFY1 ITGB4 P2RX4 MDM2 COMMD8 ATG5 ZBTB11 ABTB2 ATP13A2 BRCC3 DCAF7 PJA1 PRF1 DNAJC6 RNF39 CD63 BAZ1B ARMC5 USP10 FBXO22 RNASE2 ANXA11 MCOLN3 RNF144A MCOLN1 USP25 ST13 SPOP USP17L19 HLA-DOA UBE3A SERPINA1 IFNG ERO1A ASB10 TPP1 SIK2 TRIM13 UBE2E2 CHMP2B CAMKK2 RNF32 GUSB CD164 SHARPIN RHBDD1 MFSD1 KLHL42 USP17L20 HECTD4 LPXN CD74 ITGA3 CXCR2 SCARB2 RFPL1 OTUD7A ZBTB35 TPCN2 ZFPL1 ATG16L2 CXXC1 PSAP GGA1 KCNS3 ANAPC15 YOD1 VAMP8 UBE2B MAN2B1 GNB2 RNF19B SYVN1 DTX3L ATP6V0A1 CREG1 TRIM35 GNAQ SPOPL LRP2 KEAP1 SH3GL2 ATP6V1A AP4S1 RNF216 USP48 PSME4 KDM2B KCTD6 DCUN1D4 UBE3D TRIM23 NCKAP1 KCNB2 RAB40A RAB14 ATG7 KCNE2 BTBD9 OTUD4 UBXN1 WDR41 PHF10 PSMB10 TRIM59 AZU1 NEURL2 NOAZFP TRIM68 CTRB1 SYT7 GTF2H2C USP4 MARCHF11 HGS VPS16 HAUS7 NEURL1B PHF7 SGK3 DCAF6 ATG9A RAB1A BRPF3 UBXN7 USP26 POMP ACP5 RPS27A RNF186 COMMD3-BMI1 PSMF1 CUL2 RNF31 APOL1 ASS1 SLC15A1 PCGF5 SOCS3 CALCOCO1 USP42 MEX3A UBE2M UBA6 UBFD1 BAG3 RNF183 KCMF1 PRKAR1A PLA2G4E RNF113B CD1B ZFAND3 PCGF3 TRIM41 UVRAG ATP6V0B NSMCE3 AP3M1 TRIM49B ATG12 SNAP23 AP3D1 OCA2 UBR7 CASP3 NSFL1C LAPTM4B MIB2 SYTL4 CD300C USP17L29 VHL BLTP3A PSMB8 HDAC6 PHF5A PLB1 ZBTB20 SESN2 ASB13 ZBTB7A ABCA2 AMBRA1 USP17L21 KLHL21 FBXO45 ZBTB22 SLC17A5 THBS1 TRIM45 ASB8 FASLG RNF215 LNX2 GRID2 RNF139 HERC1 KCND3 STK33 SIK1 KCND1 CCIN TYR RNF122 WSB2 MAPK8IP1 PLK3 CAPN10 KCNG1 NCSTN PIKFYVE FBXO41 HECTD3 PIAS2 MPND TOM1 HIC1 SGK1 KBTBD2 PDC PSMD8 KDM5D KCNA3 ZBTB32 ANAPC1 ZBTB16 HPSE PINK1 USP7 RNF41 ZBTB48 TRIM37 TRIM7 TRIM38 UBL3 RPS6KB2 RNF222 UCHL3 ATP6V1E1 NSD1 UBE2J1 RING1 OTULINL RBBP6 KBTBD12 LGALS3BP MAP1LC3B CLTA TTC3 PSEN1 UBE2L3 ARSG KLHL11 PPP1R15A UBQLN2 MLLT10 CDKN1B DDI1 LAMTOR2 HERPUD1 TRIM26 EIF4EBP1 BRPF1 PLK4 DDI2 RC3H2 NAPG LAPTM4A NSF PEBP4 CLCN5 KDM5C ATG2B HERC5 STX8 KLHL18 FBXL14 ZSWIM2 SRC PSMA5 GPR137 CPSF1 KCNA6 TRIP12 UBE2R2 BARD1 KCNF1 AP1S2 CLTB SPACA3 AMFR DDIT3 TRIM56 DPP7 TRIM64B CUL4A FEM1C CTSD MIB1 AP1B1 SLC49A4 SLC2A13 VASN EIF4G1 HECW1 CRHBP SENP2 BAX KLHL9 CCKAR CNOT4 CCZ1 SLC39A4 MAN2B2 ITM2C KLHL28 BLOC1S1 TOPORS TNFRSF25 NDUFC2-KCTD14 BIRC6 MTMR8 BNIP1 HACE1 RAD23A TRIM49C LHCGR FBXO10 ADRM1 ZUP1 ZNRF3 FBXL5 ATP6V1G1 EDEM1 FBXW2 FBXO5 LIPA TOM1L1 G2E3 PSMD2 RUBCN INTS12 CDKN1A UBE2E3 TRIM51 FOS DAGLB DPF1 MLC1 HDAC1 ZNRF2 ZFAND6 SPRTN FBXL20 ANAPC10 ZBTB8A CPVL RNF121 USP17L2 DCAF8 SH3RF3 MAPK8 ANAPC16 OTULIN KCTD12 FLOT2 CASP8 KCTD18 TPR USP43 MPO LPL USP14 VPS41 KLHL17 ZBTB18 COMMD6 PCGF6 TRIM6 EIF2AK2 RNF125 UFD1 RNF167 TRIM17 SULT1C2 HERC3 SQSTM1 BCL6 UBE4A KCTD11 SOCS1 KCTD14 PSMC3 ZNRF4 TSC2 PSMB9 RNF135 ZFTRAF1 UBAC2 ZFAND5 MAP3K1 KLHL35 USP17L17 FAF1 PRKAA1 RAB24 ERBB2 SLC26A11 NEU1 RFPL4B USP37 ZBTB4 FBXO9 ATG101 USP40 FBXO7 KBTBD3 BAG1 HLA-DMA RNASE1 CBLC STK11 TRIM25 CAPN2 MKRN3 MEFV FNIP2 UBE2D3 AP1G1 USP49 LAMTOR5 CUL4B NAPSA GPR143 ASB1 CDC27 HLTF ANAPC4 NCCRP1 TAX1BP1 RNF4 ANKRD27 SGSH ASB11 CAMK1G UBR3 KLHL34 CCNF KCNV2 UBE2QL1 UBE2U BCL6B KCNA7 ZFP91 KBTBD11 SLC2A8 SNX16 RNF25 CDC16 IL24 LGMN TMEM175 TRIM34 SGK2 PSMD14 UCHL5 ZBTB42 HPS4 PELP1 KLHL8 ABCB9 GLB1 DCAF10 BECN1 ASB17 UBE2Q1 E4F1 TRIM36 SPHK2 NAMPT OTUB1 RRAGC RNF213 RAB5C ZBTB33 SMURF2 DDB1 ECPAS KRTAP5-9 DDB2 ARSB USP17L13 RABGEF1 FEM1A AP1M2 HLA-DPB1 PDZRN3 CAPN1 FBXO36 HIC2 STAMBP MON1B KCNG2 CUL5 ATRX GJA1 BTBD17 PLEKHF1 GOPC SNRK IGF2R ZNF451 KCNRG RNF185 SPSB2 UBL5 M6PR ADAM8 RAB40AL SUPT20H RBX1 CTNS USP22 BORCS6 ATP6V1H BIRC3 TRIM47 CHFR THOC5 TRIM60 GNAI2 DCAF11 KLHL36 FBXO3 KCNE1 IBTK RHEB ITFG2 ZBTB47 RNF14 ATIC RNFT2 KLHL24 HLA-DRA WIPI2 CBLL1 FBXO38 UBAP2 KBTBD8 KCND2 VPS39 UNKL RAPSN NAPA CDC34 KLHL22 SRGN GABARAPL2 DCAF17 SOCS5 LMO7 NAE1 PJA2 UBE2T SPSB4 HLA-DQB2 FUCA2 PSMD6 PDIA3 KCTD17 UBA2 RNF144B USP13 RAB27A NSD3 TRIM15 UBTD2 TESK2 AQP2 MEAK7 FBXW10 ZBTB24 SEM1 NEDD4 RNF114 TFEB EPDR1 GNB4 USP9Y KMT2D STARD3NL VPS33A CDCA3 ATP6V0C ITGB1 PRKN TBK1 RNF13 CTSZ TRIM27 USP16 CTSW IDUA KCTD4 SPG11 PAAF1 KDM2A RNF152 DNAJC13 DNAJB1 PDGFRB MTOR LAMP3 USP1 AIRE CDC20 RNF103 PEX14 PCGF1 PSMD5 CTSF TRIP10 TSPAN8 RAB9B KCNA4 PLA2G4F PSMD10 KLHL3 BAZ2B USP2 ASB4 TRIM77 TMEM192 FBXL22 UBOX5 RNF128 ARIH2 UBE2V2 DEPDC5 DCAF16 CASP1 HLA-DQB1 FBXL17 ZBTB5 CTSO PNPLA7 CD1D LZTR1 UBE2E1 PTK6 FBXO25 KLHL14 BACH1 IRF2BPL SLC44A2 TRIM63 UBE4B PSME2 SFTPD SZT2 DCAF5 STXBP2 ATP6V1C2 UNK KLHL2 FBXO28 BMI1 CHD4 RNF11 BAP1 TRIM8 MARCHF5 PEDS1-UBE2V1 UBE2I CTSL SPHK1 TRIM52 TRIM61 ATXN3L NAAA CD68 UBXN11 FBXO47 PSAPL1 COMMD9 VPS18 GMCL1 FUCA1 UCK2 GABARAP MAP2K7 KCNB1 NRG3 ULK3 MARCHF1 PHF21B KCTD8 BNIP3 RELA FBXL6 PAX2 TP53 UBQLN1 RRAGD TNFSF10 HECW2 PRPF19 FBXO15 TRIM54 EIF2AK3 FBXO6 CACUL1 GPR155 AGA RAB40C PSMD9 MLST8 RNF130 KIF5B TSPAN1 HLA-DPA1 FGFR3 SH3KBP1 DCLK2 FANCL PHF8 PEX10 MKRN2 SLC11A1 PSMD11 CCR2 BORCS7 ITPR1 PHF23 ARSJ MBTPS2 CLTCL1 RNF220 AKT1 VPS35 FBXW12 ATP6V1C1 KBTBD7 KLHL25 ITGA6 FBXO44 PML USP17L11 LONRF2 WDR59 BABAM2 RFPL4AL1 CAMK2B CAMK1 DOC2A BAZ1A MIOS UBE2D2 FNBP1 TNFAIP3 CALCRL MINDY1 GBA1 JOSD1 ZBTB34 PSMA6 UIMC1 RAD23B LDLR UBA3 CBLB KPTN MUC6 TXNDC5 KBTBD4 ZNF592 RCHY1 NAGLU RNF148 SIAH1 SYTL3 ASB6 MGRN1 FBXO27 PNCK RNF10 USP17L10 PSMA3 GIMAP5 PI4K2A ATG2A NRG1 PSMB6 FOXO3 RNF168 MARCHF9 RNF8 LRBA FBXO2 ARNT FSD1L GOT1 FBXW11 SCPEP1 WWP1 RNF26 HLA-DOB CUL1 RFPL4A CALCOCO2 ANAPC5 ZBTB37 KLHL27 DCUN1D1 RAB7A RTEL1 KLHL40 PSME1 STX3 NUAK2 MAPK1 ATP11C ZMIZ2 MYLIP AKTIP FBXW8 OPTN UBE2W AKT2 TRIM28 KIF15 BCL2L1 ATP6AP1 HARBI1 PSMA2 USP29 ZBTB43 UBE2V1 GNA11 PSMB2 ATP6V1D TSG101 UFL1 USPL1 UBE2C VAMP3 UNC13D WDTC1 UBE2F C10orf90 RNF149 CAMK2G RNF170 KDM1B PDZRN4 KCNS2 TRIM11 SAR1A RSF1 WDR45 PIK3R4 UBE2S DRAM2 MYSM1 CCL20 RNF175 TRAF5 USP34 PSMA4 ATP6V1B1 KLHL7 PHF1 SERINC2 CP ULK1 ATG4C JADE1 RNASET2 CAPNS1 DNASE2 CLCN7 CDC23 KLHL12 KCTD15 MID1 SKP1 CALML3 USP39 ATP6V0A4 ECE1 EGFR BTBD3 SIDT2 MARCHF6 AP1S3 UBXN2A KCNC1 IDS TRIM58 PRPF8 TRIM9 FLCN DNM2 SUMF1 CCZ1B UBAP1 FBXW7 CST7 RHOBTB1 RRAGB EEA1 USP18 FBXO31 VPS28 CHMP3 PHF2 PRKAA2 USP19 ZNF185 LAMP1 TCIRG1 COMMD1 RMND5A BTRC BCL2 FLOT1 KIAA1586 TRIM69 TRIM55 PSMD3 MARCHF8 DCST1 USP38 LGR6 DRAM1 VPS36 DCUN1D3 SHKBP1 OTUD6A HSPA8 TMEM92 CBX4 ANK3 ATP11A ASB9 KCNC4 JADE2 ABCA5 KCTD16 DEF8 TCAF1 GNAI1 RNF34 BFAR ALG13 USP32 KCTD7 PLBD2 PSMB5 ZBTB6 BCL10 RNF7 LITAF RRAGA AP3S2 GM2A EIF2S1 EGF VCPIP1 GNPTAB PLD1 DNAJB9 KLHL33 DCAF4 FBXL4 ADA2 ATG14 FBXO24 OTUD6B MEX3B DPF2 XIAP ELOA ROCK1 HYAL1 HRC RAB40B ARF1 BORCS5 DTX2 P2RY2 STARD3 UBE2Q2 ATP6V1B2 CASP4 AP1M1 CHMP4B CUEDC2 NACC2 PHF3 UFC1 RNF111 ECT2L PSMC2 AP3S1 UHRF2 FADD GLA SIAE CYLD SARS2 VMP1 ACP3 PSMC5 KMT2C MAEA LONRF1 HLA-DRB5 CTSV MFSD8 FAF2 USP31 HCK AP3B1 UBE2K GALC RNF24 ZBTB3 CTRB2 MYO18A KLHL41 ZBTB44 GNPTG KBTBD6 ANAPC11 KCNC2 KCNS1 ABRAXAS1 RILP PRICKLE1 ATF6 RNASE6 TMEM127 RAB2A OTUB2 FBXO33 RNF212B RNF38 TRIM65 ATG9B GNAI3 PPT1 SMCR8 LTF NPRL3 SLX4 FKBP1A CBLL2 KCNA5 HLA-DRB1 NBR1 ELOB PEX12 DPP4 RNF151 RC3H1 FBXL18 RPS6KB1 NUP62 MEX3C RFPL3 ATG13 PHLDB2 ATG4A CAT UBR5 USP5 ZBTB17 PSEN2 TIAL1 RAB5A KCTD3 SAMTOR RNF214 TMEM129 UBE2H FBXW4 NDFIP1 KBTBD13 RAB9A FBXO42 CTBS RNF146 PIAS3 LRP1 FZR1 PRDX6 SLC35F6 ELOC KICS2 BTBD2
Column: media-3.xlsx-RNF5-KO-X_GeneID

Genes (1851): ANXA11 USP21 TRIM22 RFPL3 AREL1 MYL11 VHL CCL18 UBE2Q2 TRAF7 AIRE CD1B DNASE1 ZMIZ2 P2RX4 USPL1 MKRN2 CRY1 RNF6 NPC1 PIAS3 CTBS ZFTRAF1 TRAF3IP2 MARK1 RNF14 GZF1 RUFY1 RNF19A LONRF2 CD46 PINK1 HERPUD1 KLHL40 MIOS FBXO34 SMURF2 ISL1 USP17L18 PSMB1 ATG16L1 ASB17 AP3D1 MYO18A GMCL1 MLST8 BAX IGF2R TRIM7 SOCS4 FAM20C ZBTB8A ZBTB48 RNF150 PSEN1 GAPDH PON2 SCAF11 ATF6 ABCA3 ATG10 GALNS BAZ1B NFX1 SUMF1 AP1M2 ZNF185 MTF2 FBXW8 BTBD2 KCTD2 CLTC FBXL14 KLHL27 EEA1 TRIM61 TRIM62 PTGDS ERBB2 TRIP10 NDFIP1 RNASE1 UBE2C STX8 ADA2 GNPTG BECN1 UBE2E3 RNF41 KCTD9 BTBD18 PLK3 DPP4 FBXL13 CTSL KCNG4 USP45 ENTPD4 DNAJB9 PSMA6 SAR1A UBE2U NKX2-3 MDM4 PLBD2 PSMA5 FBXL5 MAP3K1 RNF170 USP9Y KCNC4 MINDY1 KDM7A PDGFRB FBXL8 MARCHF11 SULT1C2 RAB1A ATP6V1D CAMK1D PSMD3 CCZ1 AP3M1 ENC1 ATG14 NFXL1 CD164 FAF1 TRIM74 DTX4 PLB1 NAE1 CTSE TRAIP UBXN2B LAMTOR4 IL24 MARK4 KLHL14 SLC35F6 PRICKLE2 MARK3 ZNF280B LMO7 CUBN PSMC5 HLA-DQA2 FBXO32 HECTD1 VMA21 ASB15 UBAP1 PPT2 CUL4A TRIM47 UBE2K SCARB2 ZBED1 VPS33B HECTD4 SLC15A3 CAMK2G KMT2C RNF2 BRPF1 RC3H1 PLAA BRSK2 UBAP2 NSMCE1 MEX3B TRIM55 HLA-DRB1 USP17L11 SLC12A4 CRHBP ATP6V1H ATP6V0A1 MAPK8 UBLCP1 AP1S2 LTN1 KCTD17 ATIC TRIM49 RNF149 ZNF592 TRIM26 PSMB3 MYNN RNF43 KCNA10 HECTD2 NPC2 TYR FGB SFTPB ANAPC13 TMEM74 CHIT1 CDC26 FOXO3 MEAK7 PCGF5 PSMD1 ANAPC7 TULP4 DCAF5 VCPIP1 PSMF1 DOC2A RPS27A TTC3 KCTD14 GOPC PEDS1-UBE2V1 ZNF547 RAB24 RNF167 ASB12 KCNA3 PLA2G4E GBA1 SOCS7 RAPSN FAN1 DDB2 RAB40A PELI1 PELI3 KLHL9 FBXO46 STXBP2 FBXO39 ITFG2 NEDD4L SZT2 ZFAND3 MAP1LC3A UBE2Z STK36 TMBIM1 SLC26A11 PHF3 JADE3 APOL1 UBA2 ASB6 CLU ARRB1 TRIM13 ZNRF4 TPP1 USP47 GALC RSPRY1 ZBTB44 ATG5 AP4S1 FBXO16 HLA-DRB5 DCAF16 KCTD18 TRIM34 ITGA6 CTNS CDC16 LGMN GNAQ KBTBD4 NRG2 WRNIP1 MARCHF7 DLC1 GAA RNF220 MDM2 CTSB CUEDC2 RFPL2 ARMC5 UBE2M LPXN SNRK OTUD6A RMND5B FBXL22 MSL2 MIB2 RNF138 RRAGC AGA CDCA3 UBE2D3 DNAJC5 KPTN PSMA4 GPR137 UVRAG PSAPL1 LRRC41 KAT6A GTF2H2C PLEKHF1 RNF133 KLHL8 CUL1 AP3B1 ELOB EIF4EBP1 SH3GLB1 UBE2J1 KLHL32 CAPN10 RNF208 AP5Z1 KCTD1 TMUB2 RB1 PML ATXN3 LPL RFFL IFNG MFSD1 FAF2 ATG12 ZBTB38 RNF148 PIKFYVE NDUFA3 OTUD5 KLHL10 RNF168 MLC1 ZBTB47 KLHL5 VAMP8 JOSD2 MYC RNF17 ARIH2 KCND3 FEM1B TRIM14 ASB2 ZFAND6 PSMA1 WDR45 USP48 AHNAK UBA1 MIB1 PSMC1 DCUN1D2 ABRAXAS2 DCAF17 PIAS2 FBXO8 TLR9 AP1M1 GNB4 CD63 ATG2B FBXO22 ANAPC11 MAP1LC3B ATRX SOCS6 ALG13 MAN2B1 KCNA5 PHLDB2 EGF PRICKLE1 BTD KBTBD2 FBXL16 GOT1 BTBD8 RCBTB2 HERC5 MARCHF2 CDKN1B CDKN2A ENPEP ABTB2 ZBTB33 RPS6KB1 ITPR1 UBTD2 USP4 KCTD6 RACK1 ARNT CPSF1 SRGN MCOLN1 CCZ1B AP3B2 ELOC ZNRF2 SPSB3 HRC COPS5 AUP1 CLTB RNF103 USP25 TLR7 NOAZFP AP3S1 CAND1 CHD4 IFITM3 UBXN2A HPS1 KCNA6 PSMC6 WDR48 OSTM1 MKRN3 POLH C2 PCGF2 KCNS2 CTSF RNFT1 CLN3 USP17L17 ATP6V0A4 KCTD21 EIF5A GNAI1 OTUB1 HLA-DMA KBTBD7 RNF224 RNF114 CAMK2D DAPK2 KDM5B RRAGD ITCH PEX14 RMND5A RNF144B MEX3C RNF182 EIF4G1 BCL2L1 DIRAS3 RUBCNL ARSA RNF121 TRIM35 TRIM45 UBE2A ZBTB32 NUP62 GABARAPL1 DNASE2 TRIM69 ATF4 ATP6V1A FBXL17 TRIML2 KCNE2 DEF8 KLHL20 USP26 PF4 HUWE1 AKTIP PSMD9 ASB14 ADRM1 LAPTM4A CLTA RNF26 ALDOB FBXO24 VMP1 FBXO43 CBLC STARD3 FBXO9 VPS8 SOCS3 SERPINA1 KLHL30 PIAS1 BCL6 MPO PHF21B AKT2 STAM2 RNF166 RNF113A CCNB1IP1 ZBTB35 RNF217 TRIM6 PHF1 CTSZ IRF2BPL TRIM49B RAC1 BNIP3 GNA11 ARL8A TRIM43 AP1S3 KLHL18 KLHL42 SPRTN NUAK1 ZBTB42 GDAP2 E4F1 SMPD1 PSMB8 SH3RF1 MAPK8IP1 BCL10 KCTD16 ATG7 RAB2A DCLK1 SFTPD RNF4 ASAH1 COA7 COMMD6 UNC13D ACP3 TRIM6-TRIM34 FBXO4 FBXL12 PSME2 TIAL1 EIF3H ENPP1 KLHL22 BAG3 KCNC2 KCND2 SGK3 FBXO5 ANK3 ECPAS BLOC1S1 GGH ZBTB3 CGRRF1 CANX GM2A CCIN FBXO28 WDR41 CHD5 PCGF6 TAB2 PRKAA2 ASB11 MINDY4B THOC5 ZBTB41 BMI1 MAP1LC3B2 NRG3 RNF115 LAPTM4B MGRN1 USP12 LDLR SLC15A1 UBE2Q1 OIT3 EIF2AK2 UBE3D RAD18 MEX3A FBXO40 RING1 RAB11A TP53INP2 RNF185 BAK1 LRP1 ZBTB37 NEMF ATP6V0A2 KIF2A DDI2 TRIM50 KLHL31 ZBTB25 NACC1 FBXO21 CHMP4B KLHL17 VPS28 RHEB FBXO44 BACH2 STK33 BID PIAS4 USP43 USP44 CCKAR KCNG3 UFL1 TRIM51 NCKAP1 TRIM65 RNF113B ANAPC16 UBE2J2 KCMF1 UBE2T PSMD12 KLHL26 VAMP3 DTX1 TCAF1 SLC48A1 SPSB4 PSMB4 USP2 HACE1 ERO1A ABCA5 RAB40B PHF12 CX3CL1 CDC27 KDM2A PRKCD SARS2 TPCN2 AMBRA1 HDAC6 FBXO30 KIAA1586 KLHL38 PRKAA1 TRIM29 SH3RF2 BTBD1 KBTBD12 ARL8B PSMC4 USP51 LAMP1 MARCHF3 SIDT2 ACP2 PSEN2 TMEM106B PCSK9 KBTBD6 ASB1 CHID1 POMP RABGEF1 TRIM39 RANBP2 EIF2AK3 CD1D ZBTB12 GLB1 ZBTB1 TRIM64B RCHY1 CUL3 TSPAN8 ANPEP NEURL1 RBCK1 PSMD2 BLTP3A LRSAM1 BRPF3 UBR3 ATP6AP1 RNF141 FLOT2 ASS1 PRKAR1A TCAF2 WSB2 RAB5C RAC3 RNF24 DTX2 IVNS1ABP AP1B1 TRIM27 BRCC3 LAMTOR2 TXNDC5 BTBD17 ATG2A CPQ EPDR1 NAMPT MLLT6 CTSV CASP4 MARCHF9 RNF216 NFKB1 TRIM38 RNF19B UBE4B MARCHF1 OTUD3 PIK3C3 TRIP12 SKP1 FBXW11 PLBD1 AKT1 CUL4B NACC2 SYT7 UBE2S BAHD1 RNF32 SMPDL3A GLA VPS36 RNF135 CTSC CD300C MBTPS2 HLA-DQB2 TMEM97 ULK1 SKP2 PJA2 WDTC1 CAND2 UBE2R2 PSMB11 CRBN ELOA USP11 GJA1 USP17L13 SLX4 FUCA2 WIPI2 PEDS1 FKBP1A USP42 KLHL3 MANBA CTRB1 CAMK1G KLHL36 SHPRH CISH POLK HGSNAT ABCC10 UBE2G2 KCNC1 KMT2B KCNA7 FTH1 CDC34 PHF10 RNF44 JADE2 LNX2 EIF2S1 BRAP TRIM60 UCHL5 HARBI1 PRKCQ MYO7A UBAC1 NAAA SNAP23 HECW2 USP5 PRICKLE4 USP39 ASB4 DPF2 OTUD7A TMEM92 FNIP1 SLC2A8 LIPA MEX3D FAU TRIM31 WSB1 USP50 PHF21A MAP1LC3C DTX3L ITGA3 CD1E VMA22 RSF1 NEU4 PSAP UBE3B MLLT10 CYB561A3 ZNRF1 ATG4C SPPL2A SGK2 KLHL11 ATP5F1B USP17L21 KCTD5 LRP2 TRAF5 P2RY2 UBXN11 KCTD15 RBX1 ZBTB17 EVA1A ADRB2 RAB9B ZBTB6 SIRT1 CALCOCO1 ZBTB46 KCNG2 SLC44A2 CBLL1 FOS HLA-DMB MAPK9 IDUA RNF169 RAB9A RRAGB USP24 SIK1 RB1CC1 GTF2H2 PEBP4 IBTK BARD1 USP13 ZUP1 RNF139 CCR2 PIK3R4 ECT2L RBBP6 BNIP1 GNB2 KBTBD8 USP49 GRN SYTL3 ATP11A GPLD1 UBXN1 UBE4A SIAH1 PLOD1 LMBRD1 CHMP3 OTULINL PHF19 FGFR3 ATG9A FUCA1 USP29 TNIP1 CASP3 PSMG1 KCND1 RNASE2 MAPK1 LITAF CFLAR NLRC5 CDC23 KLHL1 ECE1 PEX3 RNF175 TRIM36 USP22 UBA6 MUC6 ATP6V1B1 FBXO3 KLHL13 FYCO1 ITM2C REV1 YOD1 HAUS7 DDB1 MINDY2 ZBTB9 FBXO7 OTUB2 LRBA MNAT1 COMMD7 UBE2B KRTAP5-9 DCAF15 DTL THBS1 DCAF11 MUL1 NAF1 ZFP91 FBXL15 ZFYVE19 SCARB1 UCK2 GGA3 TOM1L1 PLA2G4F RAB5A ATG3 UBE2L3 UBE2I CTSW UBAC2 COMMD8 RNF145 VPS33A VPS41 PSMB6 POLI COMMD5 ARSB PSMB9 UBR1 KCTD10 RPTOR HERC4 PSMB10 PSMB5 UBR5 UBE2G1 TRIM72 KLHL24 TRIM15 HSP90AB1 ULK2 FBXL4 LAPTM5 MAN2B2 MYSM1 SIAE DEPDC5 ANKRD13B DCAF1 TRIM11 DDIT3 KCTD12 FBXW2 RAB33B TRIM17 USP36 UBE2N PIP4P2 PSMD10 NPPA BAZ2B KCNG1 KCNB1 USP35 PSMD6 SPHK1 TNIP2 ABCA2 TFE3 TRIM3 MTMR8 MYH1 SPNS1 ANKFY1 TRPC4AP SLC30A2 GC MARK2 IL4I1 UFC1 ASB13 RNF40 SMPD4 KLHL23 LNX1 KCNS3 BTBD10 NSF HGS SOCS2 PCYOX1 RAMP3 SCPEP1 TRIM67 USP34 FNBP1 CHMP2B USP31 UBE2QL1 SMURF1 KLHL41 TRIM8 KLHL25 RNF11 PPP1R15A PHF13 RNF183 ATG13 NHLRC1 FBXW5 GRID2 SLC11A2 USP18 COMMD4 COMMD3-BMI1 NOSIP MARCHF4 EPS15 CD68 PHF14 VPS11 ATP6V1G1 ERN1 MID2 HLA-DQA1 TMEM63A MID1 MARCHF6 EIF3F EEF2K DNAJB1 ATP6V1F RAD23A USP53 RNF39 DPF1 ABCB9 DCLK2 NEDD4 USP3 TAB3 BAG1 M6PR FBXW4 ANAPC5 CPVL TMEM192 PRICKLE3 PLD1 TUSC1 GABARAPL2 HR ARSD NEURL4 CTSO SLC15A4 PSMB2 PCGF3 NSFL1C FZR1 TRIM28 UBA5 HIF1A UBL3 FBH1 SPSB1 RNF34 ATP6V1B2 RFPL4A TRIM23 MTMR14 AMFR ABTB1 SCEL CUL7 AP4E1 AP4B1 GPC3 TRIM9 CTSK RNF215 ANAPC1 RNF8 KCNE1 CXCR2 BAP1 KCNF1 PSMA8 TRIM63 FBXL2 RNF207 UBE2O WDSUB1 USP32 FBXO42 NDFIP2 HLA-DPA1 ANKRD27 ERCC8 TRIM4 RNF5 IKBKE USP30 HLTF TRIM56 RNF7 FBXO10 NPRL2 DAGLB TMEM127 AP3S2 TRIM37 NSMCE2 VPS35 CLTCL1 BRCA1 ITGB1 HECW1 SPSB2 USP6 GRID1 GABARAP ZMYND11 PEX10 PAAF1 MED8 UFD1 KCTD19 PSMB7 LGR6 KCTD4 RC3H2 UBE2E2 ZBTB26 KCTD3 RNF122 SLC2A13 COMMD3 TNFAIP1 XIAP SOCS5 RGS19 CALCRL ATG16L2 BTBD9 ATP6V0D2 USP15 SLC49A4 FOXO1 VASN HLA-DQB1 RNF144A FBXL3 TRIM25 TNIP3 USP38 CAMKK2 USP7 SENP2 PRTN3 DRAM2 MYLIP USP8 RFPL4AL1 TRIM46 HERC6 TFEB RNF13 WDFY3 SF3B3 HCK PHF5A BIRC5 RAF1 MINDY4 PSMC3IP UBQLN2 RFWD3 ARMC8 ZMIZ1 VEGFA KBTBD3 ZBTB7C G2E3 SLC17A5 GPR143 CUL5 NBR1 STX3 MKRN1 MINDY3 DNM2 KCTD20 ZBTB40 TRIM16 SIK2 FANCL RNF31 ASB8 SMCR8 PAN2 SORT1 MANF NFE2L2 TRIM41 TRIM5 BTBD3 ZBTB18 RHOBTB1 RHOBTB3 FAS COMMD2 KDM2B CDKN1A WDR11 RNF181 HERC3 PSMG3 KCTD13 GIMAP5 TOM1 USP10 USP17L5 UNC93B1 MAEA FLCN TSC1 DCUN1D1 KCTD11 PRCP DCUN1D5 HERPUD2 SLC39A4 ATP6V1E1 RNF10 FBXO47 ARSJ TRIM54 RNF214 UBE2F ZBTB34 HERC2 SPG11 TRIM33 PSMD14 FBXO11 ZFPL1 PSMC3 ANAPC2 FBXW12 SLC38A9 CALML3 KDM1B NAGPA BORCS5 CBLL2 ABRAXAS1 PSMD11 FEM1A CAPN2 ARIH1 PDZRN4 PEX2 UCHL1 UBA52 PI4K2A KCNV1 HSPA5 EEF2 ASB18 MTOR PELP1 BTBD16 KEAP1 USP20 UBXN7 UBE2V1 USP16 DNASE2B RAB40C FBXL6 OPTN KDM5D KCNV2 GGA1 ZBTB49 RNF213 CUL2 RNF223 USP54 TBK1 PRSS16 DCAF7 NCSTN UBR7 UEVLD ANKUB1 BRSK1 SLC37A3 RNF222 SOCS1 PEA15 TRAF2 RNF123 IKBKG VPS16 OCA2 AKT3 UBE2E1 ANAPC10 MARCHF5 STAM CAPN1 DCAF12 ADA ZBTB7B TPR LGALS3BP ZBTB16 RAD23B TRIM40 OTUD1 SHARPIN STAMBP IRGM RNF151 ASB3 SNAPIN BFAR UBQLN1 ZBTB5 SESN2 LAMP3 KDM5C SLC36A1 UBE2W KIF5B PPP1R11 NOS1 SPACA3 ZBTB22 ZNF451 TSG101 USP14 CBX4 LRR1 RNF180 SLC31A1 HECTD3 CXCR4 RPS6KB2 MFSD12 RNF125 TAX1BP1 MARCHF10 USP17L19 SH3KBP1 LNPEP CAT UNKL DRAM1 FBXO31 PCGF1 GNB1 NEURL1B KLHL34 UBFD1 RNF152 BABAM2 KLHL4 EDEM1 ZBTB45 MMD TRIM73 IFI30 BTRC SYTL4 USP17L20 HEXA HDAC1 FSD1L PELI2 GPR75-ASB3 LONRF3 TP63 PHF8 USP17L10 UBA7 ZBTB10 RNF157 PRDX6 PLA2G15 USP19 DCUN1D3 PIP4P1 ATP6V1C1 MCOLN3 COMMD10 HSPB8 ZBTB11 USP17L23 FAM9B MMP13 AQP2 KBTBD13 KCNRG ANAPC4 HPS4 MCOLN2 KCTD8 ABTB3 ZBTB39 RLIM ATP6V0C PSMG2 RFPL1 HYAL1 TRIM77 TRIM58 CAMK2B ATP6V0B CD74 LAMTOR1 DCAF8 ARK2C PDC PSME1 LTF OTUD6B ITGB4 RCBTB1 TRIM21 CP USP1 BTBD7 STUB1 USP17L29 PTEN RNF112 AP1G2 UHRF2 CLN5 PHF7 ZBTB4 DNAJC13 BACH1 DNAJC6 KCNA1 MPND KLHL15 ZBTB21 ATG4A UBE2H TCIRG1 RNF130 ARF1 DCAF10 PRKAB1 ATP6V1C2 TRIM64C PLK4 TNFRSF25 VCP PRF1 TLR3 KLHL35 MYCBP2 ZRANB1 KLHL33 TRIM10 RNF126 HSPA8 TRIM49C BIN1 RNF111 ACP5 SQSTM1 ATP6V0D1 NAPA NAPG VPS18 ZBTB20 CTSA PEX12 RNF186 KLHL21 TRAF4 RRAGA CXXC1 FBXO2 FBXO45 CTSG PHF6 UBTD1 PSMD8 MARCHF8 OTUD7B AP1G1 DCST1 PSME4 CASP8 GNAI3 FBXL20 HYAL2 BAZ1A FKBP1C NSMCE3 AP3M2 KLHL29 MFSD8 HPSE GNS PRPF8 TMUB1 ZFAND5 GPR137B RNF146 RNF212 PSMA2 TOPORS TMEM175 PNPLA7 COL6A1 NEURL2 ZBTB43 CASP1 SLC66A1 DTX3 RNF38 CDC20 BIRC6 PSME3 UIMC1 FASLG NRG1 RNF20 KIF15 UBE3A CLCN7 GAN USP40 NLRC4 PHF11 USP28 LZTR1 RELA PPT1 PSMC2 HYAL3 KCNC3 ARSG RNFT2 DCAF6 MAP2K7 HIC2 HIC1 LAMTOR3 ASB10 RHBDD1 WIPI1 ASB16 P4HB DPP7 TNFSF10 SGK1 FBXO6 PHRF1 TRIM39-RPP21 RUBCN FBXW10 TRAF3 OTULIN VPS4B KCNA2 NAPSA SH3GL2 LMTK3 ZNF598 GGA2 STK11IP UBE2NL CCNF PHF23 NDUFC2-KCTD14 WWP1 DZIP3 ATP13A2 ZBTB24 CAPNS1 BTBD6 CYLD CCL20 KLHL6 SYVN1 SIAH2 PRKN AP4M1 ZBTB2 COMMD1 SUPT20H ZNRF3 ZSWIM2 KBTBD11 PNCK GNPTAB TRIM24 RAMP2 NEU1 ZC3HC1 TRIM71 RAB14 IDS NAGA UBA3 CLCN5 UBOX5 UBE3C KCTD7 WWP2 UBL5 NCCRP1 TRIM32 TM9SF1 FBXO25 COP1 PARP1 FBXO41 PJA1 IRF2BP1 ATP11C STX7 UBE2D4 CST3 ADAM8 STK11 ASB7 USP33 FBXO15 CST7 PDZRN3 CAMK2A TRIM52 OTUD4 PLD3 GPR155 FNIP2 VAMP4 TNFAIP3 HLA-DRA NSD3 CTSS PSMD5 ST13 EGFR TRIM42 RNF187 USP9X SIRT2 TP73 PSMD13 HLA-DOA ANAPC15 ZFYVE1 RHOBTB2 NPLOC4 TRIM48 UBE2L6 RNF128 RAB7A RAG1 UBL4A ASB9 WDR59 CALCOCO2 STAMBPL1 BCL2 BIRC2 CTRB2 WDR24 FBXW9 FBXO27 BCL6B TMEM129 ELANE FBXL19 ANKRD13A PSMG4 FBXO38 PPIL2 USP27X RAB40AL FBXL18 NPRL3 FADD USP46 PRPF19 FBXO17 PGAP6 KMT2D UBR2 JADE1 BAG6 SHKBP1 USP17L15 PSMA3 SLC11A1 UBE2D1 NUAK2 PHF20L1 SH3RF3 KLHL2 PAX2 SGSH DAPK1 SLC29A3 UBE2D2 RFPL4B TESK2 PSMD7 PSMD4 FBXO33 TRIM2 ATG4D KCNB2 RDH14 ASB5 TSC2 DCAF13 TRAF6 CCL2 FBXO48 AP1S1 HEXB TRIML1 IKBKB ULK3 SRC NSD1 LAMP2 CACUL1 DDI1 VAMP7 PHF20 WDR45B MAPK3 ATXN3L ATG9B RNASET2 AZU1 MON1B BIRC7 PDIA3 CTSD CUL9 ZBTB7A ZFAND4 UNK ATG4B PATZ1 FEM1C UBE2V2 TRIM59 VPS39 KLHL28 CHFR PARP11 ZFYVE26 NSD2 HLA-DOB DPF3 CBL BIRC3 LAMTOR5 COPS6 FKBP1B DCUN1D4 TMEM9 PSMA7 OBI1 LHCGR USP17L2 LONRF1 UBR4 RILP TPCN1 GUSB STX17 KLHL7 KLHL12 TRIM68 RNF25 GNAI2 RTEL1 UCHL3 FBXO36 RAB27A KCNA4 SNX16 CTSH BNIP3L HLA-DPB1 CLCN6 CAMK1 KCNS1 ROCK1 FLOT1 PHF2 STARD3NL STS HERC1 TSPAN1 NAGLU FBXW7 SPOPL CREG1 SPOP INTS12 PTK6 JOSD1 ANKIB1 RNASE6 SERINC2 DCAF4 MEFV CNOT4 USP37 FBXL7 SAE1 COMMD9 SPHK2 CBLB TP53
Column: media-3.xlsx-RNF5-KO-Symbol

Paper: PMC10515913 (part 3 of 6)
